Paper: PMC10907624
Gene lists read by software from the paper's tables and supplementary files (Rummagene). Names were converted to human gene symbols, whatever the organism studied; row order is not kept.

Column: 41389_2024_510_MOESM1_ESM.docx-6-Biomarker
Genes (6): CD14, CD34, CD38, FUT4, KIT, PTPRC
